Paper: PMC11898993
Gene lists read by software from the paper's tables and supplementary files (Rummagene). Names were converted to human gene symbols, whatever the organism studied; row order is not kept.

Column: 13048_2025_1632_MOESM1_ESM.docx-0-Gene_name
Genes (8): ERBB2, CTNNB1, EGFR, ESR2, MAPK3, ACTB, ESR1, SRC

Column: 13048_2025_1632_MOESM1_ESM.docx-1-Gene_Name
Genes (53): AKT1, PRKACA, TNF, ALOX5, F3, MMP7, SLC6A4, PTPN1, NOS2, HTR2A, HSD11B1, CYP17A1, CYP19A1, SLC6A3, MMP13, ESR1, HMGCR, PTGS1, SHBG, BCHE, MMP3, IL2, MMP9, MME, VEGFA, TOP1, ERBB2, DRD2, ESR2, MAPK3, IKBKB, NR3C2, MMP1, ADORA2A, MMP8, ICAM1, G6PD, MCL1, PTGS2, MPO, SRC, TERT, AHR, NR3C1, PPARG, MAPK14, CDK4, PSEN1, AR, SERPINA6, CTNNB1, EGFR, SERPINE1

Column: 13048_2025_1632_MOESM1_ESM.docx-3-Gene
Genes (10): SRC, PRKACA, ERBB2, EGFR, ESR2, TNF, CTNNB1, AKT1, ESR1, MAPK3
